Paper: PMC9105487
Source: Rummagene, which extracts columns of genes from supplementary tables. Genes are given as human symbols even where the study used another organism, and not in the table's order.

Column: cells-11-01427.nxml--Symbol
Caption: in 4796 of 12,538 samples, accounting for 38.25% of all cohorts (Figure 1A and **Table 1**)  The top 20 frequently mutated genes in cancersTP53PIK3CAFAT4KRASKMT2DPTENKMT2CARID1AFAT1APCBRAFNF1ATRXRNF213ZFHX3GRIN2ATRRAPATMERBB4AKAP9
Genes (20): AKAP9, APC, ARID1A, ATM, ATRX, BRAF, ERBB4, FAT1, FAT4, GRIN2A, KMT2C, KMT2D, KRAS, NF1, PIK3CA, PTEN, RNF213, TP53, TRRAP, ZFHX3
